Gene lists read by software from the paper's tables and supplementary files (Rummagene). Names were converted to human gene symbols, whatever the organism studied; row order is not kept.

Genes (1058): MED30, ZNF718, JTB, RASAL3, WDR88, SHH, SUPT16H, PIGO, RHBG, DKK2, PHKG1, TMEM72, ANKRD40, BBS9, LYN, SENP5, CACNA1G, WWC2, GSTZ1, DUSP15, STRBP, NTMT2, LPIN2, UIMC1, ABCA6, KRTAP21-2, HOXB7, CSTF1, PIGU, IRAK2, USP13, POLD3, OSMR, HOXB9, NEURL1B, SAMD12, ZHX2, SH2D3C, PDE3A, PDE4DIP, CCNG2, PPEF2, SCYL1, CCL27, AKAP8, SF1, NID1, TEX14, ALDH9A1, RALBP1, UBE2V1, KCNK13, MRPL27, TSACC, ROPN1L, MRTFB, LEP, POU6F2, CDC27, SDK1, DHRS9, IKZF3, SLC2A8, DICER1, PSMA2, UBE3C, GTF2A1, GCK, ARHGAP6, BAD, SCCPDH, CDKL2, BRAF, TMTC2, DUSP14, PYGM, DAB2IP, CADM2, LMX1A, RAB14, HOXB2, SLC25A21, PRKAG2, SORBS1, CEP192, CCL19, DCAF13, ARHGAP42, RAD51C, FOLR3, TIGD3, MOGS, ACACA, KCNA6, ERBB2, CEP126, ANKH, GNA12, UCP2, HOXB3, PPOX, AQR, MRPS21, SLCO2B1, FAM177A1, CLEC17A, LMBRD2, MRPL45, HOXB1, SNX10, PBX1, ARFGEF2, IGF1R, FAM209A, PITPNM3, PSMD12, KCNK6, TIMM29, SLFN5, UNC45B, ANKRD12, TAGLN3, RC3H2, RGMB, CBFA2T2, AMACR, POLA2, ERGIC3, PGAP3, NPAS3, OLFML2B, JAZF1, RBM5, HSD17B7, GFM1, PLEKHM3, ZNF695, SPTAN1, LXN, SELENOW, DNAI1, NFATC4, PDE1C, CCDC91, MCUB, KCNIP1, USO1, MMD, CEP250, LMX1B, RSAD1, EXT1, TPX2, ATRN, OR51T1, ANKRD40CL, EPOP, SPATA20, ZFP36L1, MDGA2, CD28, VAPB, LRRC52, RGS9, ODAPH, RUNDC3B, RPS6KC1, KCNG1, PSME2, HOXA6, PIK3R4, YWHAG, RPL19, TTC6, ANGPT1, NKX2-1, MAP3K10, SCML4, PCBD2, OR2AT4, CDYL2, PFDN4, CALN1, ANAPC15, DCBLD1, CALCOCO2, ZNF33B, CHN2, TFAP2C, MBIP, SDC2, ISY1, HUS1, NGFR, BRME1, ZNF124, DCDC1, LRP5, MYO5B, SPATA31G1, SPAG9, RGS6, SOX6, PEX7, TDP1, CTNND1, HFM1, AHCTF1, GCNT7, ATP4A, PI3, CCL3, PIP4P2, SLC9A8, CARMIL1, GHR, DHX40, APPBP2, SYT1, BCAS4, DNM3, PHB1, CNTNAP2, TBL1X, RCAN2, KLHL6, CXCL13, SULF2, SDAD1, MED24, AMPH, TMEM74, ATP5MC1, SHANK2, PRDX6, HOXA3, IL1RAPL1, STK33, DNAH8, HOXB8, TRAPPC11, GPC6, ARF6, SPATA3, ADCY4, RUBCN, CHD9, WASHC5, YKT6, UMODL1, ZNRF2, PTPRK, HELZ, EIF6, TRIM24, PPM1D, EPN3, NDN, DNAH11, KCNV1, CDH12, PTCHD1, DENND11, PITPNM2, MED13, PTPRG, MMP16, OR1N2, NUP210L, CFHR5, IGSF21, TM9SF4, HNF1A, DERL1, KDM2A, FRMD6, CCDC63, PLAAT2, CDK12, LASP1, HGH1, HOXC8, INTS8, MYCBPAP, ELN, DNAJC13, ZBTB43, TBC1D13, LUC7L2, SLC1A3, PRKG1, TTLL5, CACNB1, UNC119, RBM38, TTLL9, PCK1, ANKIB1, APH1A, CCL14, THRB, DDX52, SELENOP, PMF1, GORASP1, SETX, CFH, RAB22A, GPR12, QSOX1, CDK6, CNST, ADCYAP1, ARHGAP28, ACTA2, SYT9, AUP1, KCNK4, NCALD, OR1C1, FAM117A, ATP9A, RPS6KA5, KCNK9, ZDHHC16, LCN2, FBXO47, NPEPL1, CNBD1, AURKA, FBXW8, FMOD, ASAP1, HOXA4, ABCA10, ATP2B4, TBC1D8, OR4E2, MUC20, NCOA6, TFAP2A, TES, ZNF217, CCT3, TPPP, RIPK3, HEATR5A, SUPT4H1, PLAAT3, PPP6R3, SLC7A7, PTRH2, PSMA6, MRPL32, BAALC, CRTC2, TSPOAP1, RPL23, SORCS1, YIF1B, EDEM2, OR4M2, MTMR12, LGALS8, AKAP6, TAC4, C20orf173, PPM1E, PDK2, CHRM3, NFATC2, MC3R, RAD51B, SAMD14, BCAS3, XPO1, CHCHD6, BCAS1, DGKG, FBXO38, DOK1, CHCHD3, LIN54, TRDMT1, HTRA2, WFDC12, SRGAP1, RNF144A, SMAD5, DHRSX, SUCO, UCMA, SEMG1, AGA, NUBPL, F5, OR10G2, CTCFL, FIG4, SRP9, PRR11, SLAMF1, KIAA1217, PRKCA, LHX2, CACNA2D3, RBM6, ARHGAP5, ARSD, SLC24A3, CLSTN2, MED27, TAB3, GRM8, MACROD1, PSMD3, PREX1, DROSHA, OR4K5, EML1, ZNF670, NKX2-8, LRRC37A3, HECW1, RNF31, CACNG5, KCNS1, CFTR, HMCN2, CREBRF, ZNF704, KLHL20, EXOSC1, NOG, SCYL3, KCNQ2, VMP1, NLE1, COA4, TRIM37, C17orf78, MYH7B, TRAPPC9, TRIO, P2RY2, SERINC3, DGCR6, TOR2A, RUVBL1, RASSF4, CACNA1C, MAN1A1, DDX27, NPEPPS, GOLGB1, TTC21A, NME7, KCNT2, TUBD1, MTBP, GIMAP8, ZNF652, CENPF, ORMDL3, MICAL2, HIF3A, ATP13A3, TTLL6, KCNB1, YAP1, EMSY, MARK2, MIMS1, RAB6A, KRABD3, RGS22, ADARB2, RABGAP1L, ZER1, CRIM1, SELP, CLIC5, TG, PGLYRP2, SMG8, GSN, PHACTR3, OR4C3, ANKRD60, GPR63, VCP, SALL4, CHMP5, VN1R5, SLC35B1, OR51F1, SEMA5B, UQCC1, UPP2, ASPM, ARMC8, RTN3, CA4, RHOBTB1, MMP14, DLG2, NEU3, C6, HOXC9, ACSS2, DENND1B, LMBR1, COLEC12, CIART, CYP4F8, PTPRN2, TMEM100, CC2D1A, PLEKHA8, PTPN1, STXBP4, SKA2, DDR2, YPEL2, DQX1, CTNND2, MAL2, SPMAP1, SLC30A8, GPATCH1, EMC9, XPO5, KLHL35, YWHAB, CCDC6, MED12L, SDCCAG8, NUF2, AFG3L2, MYO9A, NOX4, PTGES2, NBPF1, WFIKKN2, WDR5, CDCA7L, TRPC4AP, ZNF496, WDR70, CADPS2, PAFAH1B1, DHX32, HOXC10, PARP6, ZFP64, SULT2B1, VIRMA, SGCA, APCDD1L, FSTL1, DOK5, ORC5, FSCN2, HEATR6, SVOPL, STK4, SLC11A2, KDM3B, OR2C3, BRMS1L, PSMC4, KCNK15, M6PR, INPP5E, MYO10, RTF2, TPK1, RAD21, HIPK2, HMGCS1, PABPC1L, TBC1D3B, CNTFR, GGT7, SMYD3, ACTG1, UBR2, MMP24, PHYKPL, GRHL1, CNBP, FZD6, PRKCB, MMP26, PLEKHA6, FYB1, SOX11, HIBADH, GDPD1, OR2G3, SEC61G, CCL4, GPR179, PHF21A, CIDEB, ARHGAP23, NDUFA8, ANKRD33B, BCLAF1, NRF1, ETNK2, SOWAHB, DGKB, RNFT2, PITPNC1, MPZL2, DDX31, TBX20, MMP10, SKP2, VAMP4, KIF2B, ELMO1, DDX10, G2E3, PCTP, LPCAT1, HEATR1, GIMAP6, MPND, ATOSB, SF3A3, NOS1AP, LIN28B, ASMTL, CCSER2, DPF2, HOXB5, SYAP1, FRG2C, ZNF595, SIPA1L1, NR6A1, LRRC59, FBXL20, SH3PXD2A, EEF1A2, NUP214, TFB2M, CYP4F3, PSMB7, RYR2, GNGT2, EWSR1, TRIM48, POTEC, TRAF5, ERGIC1, PPM1L, FDFT1, ABI3, GCSAML, STIP1, SPOP, PARP2, FARS2, WWP1, STX3, CARM1, NRL, SGCE, STOML2, TMEM63C, SELE, COL1A1, ARHGEF17, RPRD2, FAM219A, CFAP61, A2ML1, EIF3H, UGT3A1, IRF9, BICD1, PAAF1, ZFPM2, HNF1B, MRPL52, STX16, CCL18, PIGS, LAMA1, CSNK1A1, FANCG, NFKBIA, RAB13, USP15, NXPH3, STAU2, CFAP77, PKIG, TSHZ2, PAX9, NEK6, SNF8, PSMB3, POU2F1, THAP6, MLPH, MOB4, GNA13, MUC3B, ZBP1, AHR, DYNLRB1, MRPL48, THRA, RAI14, CEP170, P2RX7, TMEM123, NT5C3A, ARHGEF18, CRB1, WIF1, C2CD3, MYH11, AKT3, BPNT2, DLX4, SEMG2, NR5A1, GDF5, COX11, OR51S1, RB1CC1, PCSK5, MSI2, SMCHD1, PHF20, PPP4R1, SLC35F6, ANKFN1, RNMT, KAT7, MIMS2, B4GALT5, CCL15, FANK1, SOCS7, DPM1, CREB5, SELL, MARVELD3, STON2, AUTS2, DNTT, BMPER, SHROOM3, ENPP2, FMO1, RHBDD3, MORN5, APBA2, HNF4A, COL1A2, CCL16, TRPV3, PTK2, MACROD2, PPP1R9B, TTC7B, SCML1, XRRA1, FBXW2, TIAM1, PTPN21, VPS13B, ZNF586, VAV2, GLO1, PLEKHB1, IGF2BP1, MYO16, FCHSD2, STXBP6, PLXDC1, RPS6KB1, GRK6, SLC16A10, TARS2, TOP6BL, TBC1D30, STAP2, FAM209B, NPAP1, COL14A1, IDH3A, LOXHD1, PKHD1, BMP2K, MRPS14, CHCHD2, WFDC5, ZMAT4, JDP2, CFHR4, MAPKAP1, MLLT6, GSS, HOXB4, MAP1LC3A, PRLR, MVB12B, CWC25, STAC2, HOXA5, METTL9, SPOCK1, NNT, POC1B, PNPLA1, EME1, SLCO5A1, MEIS2, SLC38A1, IQSEC3, UNC13B, KCNK2, CEP95, SCARB2, RALGAPA1, STBD1, TP53INP2, PGM2L1, NPTN, KMT2C, NYNRIN, ZMYND8, NRXN2, TRPC6, ITCH, XYLT1, YIPF2, ITGA3, TTPAL, FAM47E, LYST, PTPN14, KMT5B, COBL, GSDMB, RIMS4, MYC, MAP3K9, RPRM, ALPK2, SPO11, XYLT2, TMEM132D, LNX1, CUEDC1, GREB1L, ZNF669, KALRN, ABCC3, NAPG, CFAP300, PIP4K2B, MS4A8, SAMTOR, OXR1, RNF216, CATSPERZ, TANC1, CEP170B, ACSF2, TUB, OR4N4, ADA, MAGI2, B4GALNT2, UST, ZNF215, CCNI, CPVL, PGR, SYNRG, GLRA1, NXPH1, BASP1, NDUFAF2, SLC2A10, BMP7, ADCY2, CLTC, TBC1D20, CTNNA1, RIPOR3, EVL, AATF, CPT1A, WWTR1, ADAMTS16, SCHIP1, TOMM34, HLF, TADA2A, SNURF, SLC39A1, ADARB1, F13B, CSF3, PRORP, ALOX5, GIP, TWSG1, CBLN4, CHKA, TOM1L1, DENND1A, TMEM218, GLI3, PROCR, SKAP1, TTC28, ABCB1, ARSL, F12, GPR137, CDKN2AIP, LCMT1, COL23A1, TNIK, PCNX4, GPNMB, BAG1, SACK1C, CSMD3, NCOA2, OTOGL, TTLL11, TRPV4, SLC9A9, PHF14, TTF1, DSG3, PCGF2, DLX3, PCK2, TMEM92, DAGLA, ARL4D, RIMS2, KIFAP3, OR2L13, USP32, PCDH15, FBXL17, SNRPN, WDR25, DCC, CXCL9, KHDRBS3, RCHY1, TOB1, DPP6, LANCL2, PHOSPHO1, B4GALT1, GARNL3, PMEPA1, KCNK10, SLC9C2, DPP10, TENM2, PRRC2B, SNRPC, FMO3, NCOA3, ZPBP2, TUBGCP5, DMD, HOXB6, TYK2, SPMIP6, CNTRL, CSNK2A1, ZNF773, HYDIN, ZBTB20, SUN3, THEM4, CPNE4, MED1, ABCA9, ST6GAL1, PRIM2, SPCS2, MTIF3, GFOD1, ADNP, ARMC2, RAE1, ADAMTS12, SUGCT, ISL1, SPEF2, PRKD1, RABGAP1, LHX9, CD99, RPS27, NCBP1, PTGIS, CNTN5, ABAT, VPS26C, JUND, DLGAP1, TSPYL5, POMT2, FRMD4A, MID1, FAM168A, TOR1B, SEC16A, UBE2Z, POLH, ARHGEF10L, CCN5, SLC26A7, STAU1, STAMBPL1, CSE1L, CASS4, C5, PRAC1, CIMIP1, CHAD, CHCT1, INTS3, ZC3H14, MTMR4, MIPOL1, ATP6V0A4, CA10, SLC22A11, ADGRE2, RNFT1, C11orf24, HOXB13, IRX1, RGS5, USP21, FGF10, ATF6, ZBTB16
Column: LSA-2021-01139_TableS6.xls-S6-2-Unnamed_2

Genes (1555): FNBP1, LRBA, MRPS6, TIGIT, CDKN2A, AP1S3, HSP90AA1, ITGB3, NUDT22, CCND1, KAT2B, CYTH1, LGALS8, MTCL1, TRIM14, KRT15, CCDC32, USP14, STN1, GDPD1, HEG1, TICRR, EXTL2, ZNRF3, MR1, OXR1, XXYLT1, PRIMPOL, PAK2, OSTC, CRTAP, CHD1, BBX, TRARG1, CREBRF, SLC33A1, HECW1, ARHGAP5, ZBTB1, NUS1, SPDYA, RBL1, CKAP5, TXNRD1, SPAG9, CDKN2D, IL17RB, MVP, OAS1, CDH23, SNX13, TMEM87B, R3HDM1, SRP9, CUL4B, MAP4K4, RBM7, XPNPEP3, ALDH1A3, MYBL1, TBC1D8, PDE3A, SEC63, TP53BP2, FZD5, GNA13, NHERF2, ZFC3H1, SLC39A6, UBE3D, ARNT2, WASHC5, MSN, MDC1, MN1, FOS, ZNF711, LIMCH1, KDM7A, TOMM34, DKK2, KRT9, EPB41L3, RABL3, NSUN6, ZNF577, CHTF18, ANO6, TMEM167A, ZNF512B, MAP4K3, INHBE, KIF15, SMC1A, SLC30A5, PDPN, DROSHA, KIF21A, ADISSP, ARID4A, RAB3IL1, CEP170, NKAIN2, LIFR, IRS1, ANKRD46, IL1R1, ARRDC5, AZI2, USP24, ATP2C1, SP4, PDPK1, ANKRD40, DNAL4, SLFN11, SMG7, PSMD5, TBC1D8B, GOLPH3, THBS3, C6orf89, APPL2, CCDC66, CSK, JMJD1C, METAP2, MTMR12, POLR1B, OTULINL, PRPF6, ACSS2, FMR1, PHF3, GPNMB, SLC44A2, COL11A2, COL5A1, CLDN22, FAM120A, EFEMP1, ADARB1, CNN2, KCNMB2, THAP12, ZNF461, TBC1D10B, EPHA8, TK2, DDAH2, HBB, HMGN4, ALDH5A1, ZCWPW2, AQR, NNMT, RNF44, BCKDHA, CNKSR1, FXYD5, SLF2, TBX3, FUBP3, RBM6, ITGA3, FBXO17, SELE, ABHD11, TPM3, PAIP2, PPM1H, SLC9A9, PCLAF, FIGNL1, ZNF365, TULP3, DIAPH1, IFITM1, LRTOMT, NELL2, PRIM2, GOLGA7, RAB28, H4C3, GUCY1B1, PCDH10, CD2AP, SACM1L, HACD3, B2M, ACOT1, CXXC4, CYB5B, PIGW, NRCAM, KIAA0040, KRT6B, THAP2, DST, BCAT2, LEO1, XRRA1, POLDIP3, EIF4E, HSBP1, KCTD17, CAMK2A, GABPB1, STAT5B, PDGFRB, KRAS, PHF19, ZRANB3, NLK, H2BC21, PPTC7, MFSD1, CHKA, ZFP36, CRYAB, ZFP91, EP300, UBE2T, TMEM187, ADAMTS5, ZFAND3, GPD2, PKD2, LSM12, WBP2, CTNNA3, BAZ2B, RAB3D, TBC1D17, RPS3, RANBP9, DIP2B, ABCA12, HDAC9, DTL, PDK3, HNRNPC, TRIM66, SUDS3, NUDCD3, PTN, MRTFA, KRT80, ZDHHC3, RHEB, SH3GL1, ZNF704, KLHL24, GPBP1L1, DAGLB, SLC38A2, NCOA3, B9D1, ATPAF1, RAPGEF6, PIK3CG, HYCC1, SCFD1, RAB13, ACO1, DIAPH3, UBQLN1, HOXA13, ELMOD2, AIP, GPALPP1, ZNF45, STK17B, RHOB, ILF3, AHCTF1, SCARA3, FAM8A1, SLAIN2, AVIL, LUC7L2, PLSCR4, MKNK2, STYXL1, NPAT, NFKBIZ, PDZD2, ARHGAP12, ZDHHC4, NF1, COX6B1, ME1, TPP2, THUMPD2, SPCS2, PPFIA2, EXOC2, NIFK, ANLN, PTPRU, WNT6, KRT81, B4GALNT3, MAPKAP1, FBLN5, CDC5L, MET, TMSB4X, NLGN3, POFUT1, PCDH11Y, DENND2B, MYO1D, RAB5B, TOMM70, ADSL, TMEM176B, NRIP3, COXFA4, TRAK2, AASDH, DHX33, SFXN4, CPED1, RHOT1, SCPEP1, TXLNB, SETD1B, SH3BGRL2, NFATC4, SLC35G1, SIGLEC1, KMT5B, MRPL41, SLC38A9, AMIGO2, HRH1, KLHL42, NUDT7, DDX21, TUBA4A, ATG2B, LYPD6, CRB2, IKZF5, ZNF574, PCDHA12, LATS2, EOGT, SLC7A6, RAB11A, CX3CL1, SNX16, TACC1, MAMDC2, NAP1L2, CDKAL1, ALDH3B1, GDF15, XPNPEP1, SLC6A9, DRC9, USP6, ACLY, EHBP1, STAM, CCDC121, PRKD3, KLC1, ZHX1, S100A13, RCHY1, ANXA4, CSTPP1, YEATS4, H2AZ2, ACAP2, UBE2L6, AGPAT1, CUL3, ADCK1, SH2D3A, RPL19, IFIT3, HSPH1, ATF3, FAM3C, WDR89, PROCR, USP37, SLC4A4, MRPL49, TMTC2, BZW1, GOSR1, GPM6B, PRKCA, ZNF146, UQCRB, CNBP, LTN1, AOC3, HNRNPF, PCBP2, RUMY4, CLDN10, RBM26, NRXN2, SLC24A4, CLK4, CBL, RIPK4, NOG, DGKD, KLHL41, PRELID2, SYCE3, VDAC1, EIF2AK3, BTBD9, ETFB, ZNF501, ENTPD5, SOCS6, RPL13, SPRYD4, AMN, MAP4K5, RBM25, SDCCAG8, TULP4, DLG1, ST18, GJA3, NOTCH3, UQCRQ, HBD, MXD1, BMAL1, ESCO1, ZNF644, SDK2, NOS1AP, PCNX4, ODAPH, EVL, ZNF658, FOXJ2, ZNF276, GOLGA8F, RAE1, G2E3, PIGA, CABCOCO1, NMD3, GGCT, RSPH4A, FIGN, SERPINB6, RBM5, DIABLO, USP8, SDF2L1, RAB10, PKP4, IARS2, PIK3CA, FEZ2, PLD1, CDC73, KATNBL1, DHX32, VAMP8, PPP1R2, PCDH11X, PIGN, AP2S1, HMMR, KIF20A, DHX15, EIF3F, BCAS4, ZNF541, BRWD3, ATP9A, ACOT7, CDK5RAP2, AGK, MTFR1, LRRC8B, DUS4L, RSBN1, FAM177B, TM7SF3, FMO5, SPAST, ITGA6, SLCO2A1, YAP1, SESN1, SLC30A7, MAP1LC3B, PLEKHM1, RPL22, NOLC1, BTBD3, PTPN1, ID1, RUNX3, C15orf40, TMED9, SLC9A6, DYNLRB1, B4GALT1, PORCN, SP5, PCDHA6, TRIM59, CNTNAP2, SMAD2, COL6A3, HIF1A, OSTF1, PCDHGA12, ABCA10, PLPP3, MBOAT2, TBC1D14, WBP11, AMD1, HMGXB4, DCBLD1, C5orf34, ARMCX5, VPS26A, INTS2, COL11A1, SPNS2, ADAMTS3, ST3GAL3, STMN1, R3HDM2, RPL14, SNRPD2, ADGRG1, DZIP1, HDAC1, DPY19L1, FZD3, MIX23, NR1D2, PPP2R5A, DLD, FKBP2, BHLHE41, RPL15, ZNF142, KRT2, RPL38, FOXF2, OSBP, SRBD1, QTRT2, EPDR1, P2RX6, RBKS, ZC3H13, GFM2, MAP1S, INTU, PRKDC, PTGES3, TCEAL4, PIK3R4, TAOK3, ANGEL1, GPX4, CEACAM16, PXYLP1, B3GNT2, KRT5, ARHGEF3, TET1, LRRC58, NUP160, CTAGE1, H2AC20, GFM1, RAB6A, MSL3, AMOT, GINS2, ATP6V0D2, ZNF273, BCCIP, PNRC2, RNF17, B4GALT6, RPL27A, BICD2, AMTN, MPHOSPH9, CCDC85C, TCIRG1, GPR137C, ATG4C, PPHLN1, PTGS1, EPB41, NRP2, AP1G2, FOSB, DEF8, TXNDC16, RASSF2, CPD, BTBD1, YIPF4, WDSUB1, PCDHGC4, EIF4G2, LMBR1, GPI, TTC21A, FAM174C, RPS5, IGF1R, ERI2, ISG20, PTER, TIMCC, SPOCK2, GNAT2, TSC22D1, TAF15, BUB1, VASP, DUSP6, PLCL2, ZNF331, TM4SF1, DENR, NT5C3A, GNB5, ETS1, PRKAR2B, CCNG2, H2BC5, TMEM38B, TNRC18, FOXG1, PRRC1, GABPA, CAND1, CDK8, PI15, LCE4A, HOOK1, BPIFB1, TMEM140, ANP32A, TSPAN13, PFN2, NDUFV2, H2AC21, TGM2, SLC29A1, IARS1, AOC2, BLCAP, PPP4R3B, SCYL2, HBG2, SNRPA, ADAR, ZNF44, NDUFS4, CD44, ETS2, CTNNA2, HNRNPH2, SENP1, TRIP13, KRT79, IFT54, C9orf78, SWT1, NPEPPS, ICA1, NEDD4L, ADSS2, SNIP1, FIP1L1, SERPINB5, RTN4RL2, SMC2, SRP54, MTSS2, MED11, LCORL, AK9, SPEF2, TMED5, BET1, C1QL4, NFU1, FKBP5, HAPLN4, TAS1R3, FRMD4A, DTX3, YES1, TROAP, ISG15, HOXC4, NIPBL, JAML, TNXB, RALA, RAB8B, COL14A1, GPATCH4, AHR, RBM20, IHH, WDR70, TAS1R2, CCDC7, PNN, ATP6V1D, SEL1L, DEK, TRA2A, PMS1, ZFYVE26, LINS1, PER3, ACIN1, C5orf22, HSPB6, HLTF, WDR45, IL1RAP, FASTKD3, AIRIM, SRGAP3, VPS4B, CRABP2, YTHDF1, PLK4, PALM2AKAP2, SRRM1, BAZ1A, MATR3, FBXO32, SCHIP1, CCPG1, CAMK1D, ZFR, MED22, TMTC3, POLR3GL, CEP97, OPN3, METTL21A, PBX3, NRIP1, KCNJ14, SMAD5, ATOH8, BDNF, LYST, PDK4, FAM135A, WASF3, ABCF2, KANK2, TRIM26, ASTN1, KRT1, DCP1B, NUDT21, TTC28, SLC40A1, PDGFRL, BST2, ADAM9, COL9A1, FBXO34, INSIG1, CEP83, CYB5R1, PLCB4, PPP2R2B, DSC3, ANGPTL4, EYA1, PIP5K1B, KLHL7, STEAP4, SF3A3, PRR14, PRSS21, UPF3B, OSBPL8, NUP88, NPY1R, ARF6, ARSK, FOXP4, HSPG2, FAM43A, TOR1B, NKX6-3, RIDA, EML2, CTSZ, ACTN1, UBE2E1, HEY1, ATXN7L1, PRMT3, PLS3, TMEM131, PROK2, DNAJC13, AP3S1, CYP3A7, TGM1, H2AC19, GRPEL2, ADAM15, RNASE8, UEVLD, MTRR, TTC9B, CHAC2, CXCL8, RRAGB, NEK1, NCKAP1, ZNF684, PDGFA, PCDHGB7, CCNC, SLC5A3, ACAT1, SEMA5A, TLE6, GANAB, SEC23B, UBE3B, EDNRB, OMA1, RANBP6, MKRN3, FBL, FABP3, CHST10, ELAVL1, ATP2B4, PCDHGB4, ADCY9, PIGK, CDS2, ACACA, ALPK2, PCMTD1, CHDH, SPINK4, TRAPPC11, ARID4B, CAVIN1, DPM1, BUB3, ZNF420, NAGA, BEND6, PGGT1B, TRIM37, MARCKS, TMED6, BPNT2, TPR, EIF4A1, SGO2, MPP7, SLC16A10, ENO1, VAMP4, PTK2, ECHDC1, PTPN11, SEC24D, VGF, ARL14, CSPP1, EAF1, MRPL1, ICE2, PCK2, CATSPER2, KCTD18, ACTA1, PKN2, EHD4, BBS10, CABYR, USP15, NFIA, ASB7, GNB4, ABHD17C, CDK6, RRM2B, CYRIB, BCL2L1, SCML1, ZNF235, YJEFN3, TRIM54, FOXM1, CHD3, NDUFS2, SAXO6, TRIR, NPR3, GCN1, LCMT2, UTP18, NUMB, ZNF695, TMPO, ZBTB6, TBC1D5, WDFY1, TBC1D31, MELK, WIPF3, SLC22A5, PARD6B, ZNFX1, C5orf15, OTOF, VPS25, SLC4A8, LDAF1, PPP4R2, PLAAT4, APOLD1, MYCL, NUCKS1, LDAH, AP2M1, MED23, PARVG, H1-0, SCP2, DHX57, RAP2A, ZBTB10, TOP2A, KBTBD2, CSNK1A1, PYM1, NID2, TFCP2, MANBA, H2AC18, INAVA, ANOS1, SCGB1C1, GDAP1L1, CYP2S1, RPUSD1, AGL, SF3B6, ITSN1, STAT5A, ANKIB1, GNAI2, CD164, H2AC6, ARL6IP1, ZNF236, SUPT16H, CLK1, MUC4, KCNK3, GIMAP6, ABCC3, DUSP19, ZNF76, PRRT1, SLFN5, HADHA, NACAD, TMT1A, TTPAL, ARMH1, MCM4, NRP1, CDH13, KY, FRMD3, SLC39A10, POLR1F, TBKBP1, RREB1, KCNMA1, LMLN, AFF1, UHMK1, C1orf198, SLC16A6, BACH1, DENND11, TACC3, KIF18A, RIMKLB, MRPS18C, RIT2, NEURL1B, SEC62, RASA1, RWDD4, ILF2, CIART, USPL1, DCP2, CPVL, SMCO3, BIRC2, RRM2, HEATR5A, UBR3, JTB, SBF2, BCOR, IMPACT, PCNX3, CNOT4, CLDN1, ZNF318, BPIFC, ZBTB4, LRRC20, MAGEF1, SLC30A1, CCDC138, MAP2K1, NFKB2, ZNF248, RASSF5, PARP11, BLOC1S3, HBS1L, CNOT6L, KIAA0586, BMPR1A, FKBP14, SF3B2, PHTF2, DICER1, RAB18, SIRT1, CTBP2, LIMA1, CDKN1A, TFAM, EHBP1L1, DSP, MAML1, HMGA1, SALL4, WDR26, SUB1, SFRP1, KIF23, UAP1, COMMD10, YBX1, CDK14, HOMEZ, WDR19, ZMAT3, PALB2, CD9, RYR2, TCERG1, SLC18B1, CEP76, HIPK2, BLVRA, RRBP1, KIAA0319, PPP2R1B, HYCC2, DDIAS, METTL14, FN1, CDHR5, NMRK2, PSMA6, CDS1, ARL3, NDE1, ZC3H11A, GLDC, GSTP1, CDCA8, ZNF566, VAV2, UBFD1, CA8, PSMB3, LRP8, FREM2, HLF, SYNJ1, SEMA3E, KLF10, ATP5F1A, FREM3, CEP44, ECT2, H2AC4, GPR160, PITX1, SPATA2, ARRDC4, TARS3, PCDH7, AGFG2, FAR1, BAG5, NXT2, CTNND1, KATNAL2, GALNT7, CREBL2, DLG5, PDIA3, VPS41, MAT2B, KLF5, DCUN1D4, ELP4, PPP1CC, FBXW11, APOL3, OSBPL3, TNNC1, TNS2, WARS1, WDR47, GALE, CADPS2, HOMER1, LACTB2, SLC24A1, TCF4, UBIAD1, TBCD, ID2, SRSF7, CCDC191, ZSWIM6, UTP6, RNMT, ASPH, SOBP, ZDHHC5, GAD1, ETV1, GTF2E1, PFDN6, NAP1L4, CNBD1, NUDT15, ABCA5, MAPK8, DOP1A, NSRP1, ATG9B, ENOX2, FIG4, ZCCHC14, SIPA1L1, COL16A1, MYL12A, ZNF780A, AGPAT3, ARPP19, EXO1, KRCC1, GAPVD1, CALML4, FLNC, NFASC, CPNE8, LSM1, CNNM4, ASAP2, TOP1MT, TAB3, COL9A2, TERT, ENPP4, MAGI1, RPAP3, TOMM20, MOSPD1, TPMT, NECAP1, YPEL5, PRRC2C, GOLGB1, SP1, MAP7, PDCL, MAP3K20, NUP58, BLNK, SPRED2, BTAF1, HCFC1, BANF1, LAMP2, GLT8D1, MRPL13, CELSR2, SERAC1, LAPTM4B, SCLT1, ADAM17, DMXL2, SHOC2, CLN8, LCA5, CASP7, RCN1, POU2F1, SF3B4, FN3KRP, BCDIN3D, BECN1, NUF2, CCT3, ABCE1, CEP68, HDHD2, ZBTB39, ITGA1, ABCB6, ITGB4, M6PR, RNF114, RBL2, NR2F6, STK38L, STAG1, ABHD2, SRPRB, SNX29, DRD4, NCAM1, NIPA1, PRUNE1, SDAD1, GPX7, TAF5L, CDYL, BRPF3, YTHDC1, NPPC, RIMS2, ERCC6L, SERP1, RPSA, PIK3CB, PTK2B, ANKRD13C, SFN, CEMIP2, MICAL3, CRIP1, CDC14B, DCTN4, ZNF512, TCF7L1, PARP1, DNAJC8, RPS26, BCL6, SRPK2, RIPK3, PURB, HSPA8, TBL1XR1, G3BP2, FCHSD2, HSP90B1, RPL9, MBIP, CDV3, NRG2, PEMT, RNF5, FAH, PRPF40A, FBXL12, ENPP2, KDM3A, IFIT1, CCL4, SLC4A7, RAC1, XPO1, KIDINS220, HNRNPD, NBN, FERMT3, RPS6KB1, NAV1, CCNYL1, TTC33, MEOX2, PSD3, CCNY, ANKMY2, SMS, NSD3, SOX4, CCL20, NPTN, HNMT, PRDX6, HMG20A, CTDSP2, ACBD3, ARHGEF12, NFIB, ARPC5, STAG2, BAD, RECQL4, MTM1, SLC3A2, SNRPC, LRCH2, NCAPD2, SYCP2, XRCC6, GNAI3, ZBTB18, GAS7, MLLT6, POC1B, FGF7, TIGD7, KCMF1, LAP3, ACVR1, SLC16A9, ZNF302, CAMLG, CDC42BPA, SLC35A1, MAP3K5, RAD51AP1, CHD9, SNCAIP, ALKBH1, TBX2, CBX5, TKFC, GALNTL6, ATR, PITPNC1, RPL32, THEM4, DNAJB6, ASAP1, MYO9B, RHOU, ATPSCKMT, HEXA, CCM2L, LONP2, BAZ2A, LHPP, SMARCD1, PYCR2, KCTD1, RHOG, FOXN3, JUP, CSMD3, MSMO1, ENAH, PDSS2, KIF20B, VAPB, RAB4B, BCAN, NUDCD1, PRKCB, MORN4, MYF5, EHF, PHLDB2, DDN, DDX52, RPL23A, MYCN, ZSWIM4, AGFG1, E2F5, MSRB2, CPNE3, CCT6A, MSI2, RBM15B, PTPRJ, SCOC, CA5B, DNAJB1, STARD10, CMPK1, HMGCS1, KIF11, ALG2, TENT5C, FER, DHRS3, IGFN1, SANBR, CA12, CPEB3, ST13, PTPRS, TNFRSF1B, MUCL1, BRWD1, ITGB8, PHF20L1, MGMT, COL5A2, SMARCA5, RRS1, ARFIP1, AHNAK, DDX60L, MAPK13, EID2B, SEMA4D, IMPA1, RPP30, SERBP1, CLCN4, HBP1, MBTD1, MLLT10, FOXK1, RBBP4, EEIG1, TAF4, USP11, PRSS8, NUBP1, ENTPD1, GLCE, DDX50, NEBL, TUBA1A, LSS, OPA1, NENF, CDIN1, KCNQ2, YLPM1, AP3S2, PXN, STOX1, ACTR3, RFC3, NCR3LG1, EIF1AD, BRMS1L, XPOT, ARHGAP11A, STC1, SEMA6A, TTK, CNTRL, CCT5, DAP3, ILRUN, PLAGL2, SIAH1, QSOX2, RAG1, TAF2, ADGRF5, TAMALIN, TBC1D3B, NFATC2, SETD2, C7orf25, PPP1R14B, HSD17B4, TRA2B, NECTIN1, KCTD3, GTF3A, CFAP263, KHSRP, CCDC34, FAT4, PIP5K1C, CCL5, CCDC117, PUS10, WDR33, CCDC43, ZNF223, SOSTDC1, DHX58, FGFR3, PDIA4, PRKAB2, NT5DC1, NIP7, ACADSB, FBXL16, GNB3, C3orf52, BABAM2, COL28A1, NEDD4, SYP, SLC2A11, IER5, FBXW2, STX3, LRFN1, KRT10, SCML2, NUFIP1, RTN3, AP2A1, ARSH, EPHB2, TP53RK
Column: LSA-2021-01139_TableS6.xls-S6-3-Unnamed_2

Genes (49): GNB3, TNXB, PIK3CG, MET, PDGFRB, HSP90AA1, RPS6KB1, IGF1R, PDPK1, PKN2, COL9A2, MAP2K1, ITGA1, RAC1, PRKCA, MAGI1, PPP2R1B, THBS3, HSP90B1, ITGB8, CDKN1A, CDK6, PPP2R5A, THEM4, COL9A1, ITGA3, PPP2R2B, GNB4, FN1, PIK3CA, RHEB, FGFR3, CCND1, PDGFA, PTK2, IRS1, EIF4E, BAD, RBL2, FGF7, KRAS, BDNF, COL6A3, ITGB3, PCK2, ITGB4, GNB5, PIK3CB, ITGA6
Column: LSA-2021-01139_TableS6.xls-S6-4-Unnamed_1; LSA-2021-01139_TableS6.xls-S6-4-Unnamed_3

Genes (13): FGFR3, PDPK1, HSP90B1, GNB3, IRS1, PPP2R2B, PDGFRB, BAD, GNB4, RBL2, PPP2R5A, HSP90AA1, PCK2
Column: LSA-2021-01139_TableS6.xls-S6-4-Unnamed_4

Genes (41): MAGI1, PRKCA, ITGA6, MAP2K1, PCK2, ITGB8, COL9A1, ITGB4, ITGA1, RHEB, FGF7, HSP90B1, GNB5, PDGFA, COL9A2, TNXB, PIK3CB, PTK2, COL6A3, PKN2, PPP2R1B, MET, RAC1, THEM4, BDNF, ITGA3, THBS3, PDPK1, KRAS, EIF4E, CDKN1A, BAD, CCND1, PIK3CG, CDK6, FN1, ITGB3, RPS6KB1, RBL2, IGF1R, PIK3CA
Column: LSA-2021-01139_TableS6.xls-S6-4-Unnamed_5

Genes (347): SRPRB, PA2G4, FAM162A, SSR4, DNPH1, CD44, PGLS, STK26, TPD52, MT-CO2, RPL10A, USP14, EIF2S2, PARP1, NRDC, NAPRT, UBE2K, KARS1, NUCB1, XRCC6, ARL3, ACLY, BTF3, TPD52L2, PSMB4, RPL30, BSG, S100A4, RAB2A, CNPY2, QNG1, PPAT, CAPG, EIF4B, DPYSL2, SLC25A24, GLO1, SDF4, EIF5A2, PSMD11, PRDX2, RBBP4, ADI1, FDPS, NME1-NME2, UBA6, UMPS, NDRG1, PITPNA, TXN, PAICS, ADK, ANP32B, RCN1, TMSB10, TMX3, CALU, RPL18, FAM114A1, LSS, EIF4G1, PSMC5, ACO1, ACOT7, THOP1, GPX1, ENO3, PSME1, ALDH9A1, COX5A, UCHL3, UBA2, P3H1, TBCA, PGM1, RARS1, GSS, PDXK, NAP1L1, HSPD1, YWHAH, RPL13A, LGALS3, USP5, COMT, CYRIB, CNPY3, PLOD2, CYCS, CAPZA1, KCTD12, HNRNPA1, SELENBP1, MAPRE1, RPL36, RPL34, ACTN1, GSPT1, G3BP1, HEBP1, AKR1A1, HNRNPD, PEBP1, VDAC1, NHERF1, H2AC6, PRDX1, RPL5, DSTN, PLIN3, RO60, GNAI3, ANP32A, PLOD3, RPS19, ANXA7, DHX15, UBE2I, SSB, PSMD5, FLYWCH2, RPN1, STRAP, PLOD1, PDCD6IP, UBA5, RPS13, GALM, GPD2, EIF3J, TAPBP, RTN4, TOMM70, GBA1, REEP5, PTGR1, RPS21, SAE1, PSMA6, RPS18, PSMD8, ARF1, CTPS1, AGTRAP, CRTAP, IDH1, NQO1, PSMC4, LRRC59, ARHGDIA, GNAI2, GFUS, TPM3, CARS1, PGD, IPO9, HDDC2, NSUN2, RPS25, ALDOC, QPRT, RPN2, EZR, ME1, RAB21, NQO2, DEK, DCPS, HEXA, PSMD12, ADH5, UBE2V1, NIF3L1, UBE2N, CAT, FBXO22, RPL28, CAVIN1, RPS6, VAPB, MCAM, PTGES2, CDA, NUDT1, CDK6, EIF4H, LGALS1, COX5B, NRAS, CDC37, RPL18A, PPP2CA, ENO2, ACY1, ADPRS, DBI, APMAP, RALA, SARS1, FTO, AKR1B1, TXNL1, RPS3A, SLC25A22, CYB5R3, LASP1, IPO7, PSMD13, CAPN2, EPHX1, CSTB, YBX1, RPS12, PNPO, ITGA5, LMAN2, RAB7A, TYMP, YARS1, CDK1, BASP1, PODXL, TSNAX, CCT6A, MARCKS, RAB1B, NAA15, AHCY, RPS3, SARNP, EFHD2, SLC2A1, MAP2K2, EIF2B1, RAB14, RPL12, PRDX5, DFFA, PSMD3, LIMA1, BLVRB, P4HA2, ATP1B3, ADPGK, TOMM40, NAE1, ALPI, AHSA1, PARK7, TMED10, EPRS1, SNRPD1, EIF2S3, PSMC1, PPME1, TMED9, PSMB7, POFUT1, PTBP1, GDI1, AK1, NUCLEOLIN, PSME2, HMBS, MVD, SERBP1, GSDME, RPS2, PAK2, TSPO, CLU, PPM1G, VAPA, CDC42, SLC25A10, SLC16A1, CAND1, ACSL3, ANXA3, DDOST, IMPDH1, RHOA, RBBP7, NSFL1C, PSMB3, PSMA3, GMPS, NASP, MUC13, PSMB2, ILF3, FBXO2, SGTA, ILF2, PPP2R2A, HARS1, LRP1, ATP5F1B, FOXK1, PSPH, EIF3B, PLS3, PRKCSH, S100A11, NLN, VPS35, GOT2, TNPO1, TOR1AIP2, SNRPN, GNB1, ATP1B1, ERGIC1, RDX, RAB11A, ACTA1, TPT1, PSMD7, TBC1D13, ALDH7A1, SND1, CSE1L, RPS17, NAP1L4, CKB, MYDGF, SULT1A1, DDT, PGM2, TMEM43, PITPNB, PSMC6, FTH1, CMPK1, MESD, TSN, PSMB1, CAPNS1, CCT7, RPL27A, APRT, SERPINB1, CBX3, TMED7-TICAM2, LRPAP1, HEXB, ANXA6
Column: LSA-2021-01139_TableS2.xls-HOTAIR-interacting_proteins-PreyGene_gene_name

Genes (773): DHODH, CLTC, UQCRFS1, GLOD4, PSME1, ELOC, MESD, CCT5, PHGDH, IMPDH2, CDK1, EIF3J, SLC25A6, FKBP4, RAB18, H1-2, GSTP1, UBE2D2, PPP2R1A, PSMD7, NQO2, UBE2N, TKT, MARCKS, COLGALT1, FASN, IDH1, CDA, AMPD2, TWF2, PSMC5, RPL35, XRCC5, HSP90AA1, GDA, GOT1, RPL32, FAM114A1, RPL29, RPS7, ARL3, PRDX4, RPS10-NUDT3, GIPC1, NENF, PAFAH1B3, EZR, GNB1, CNPY2, AARS1, PLA2G4A, ACTN4, NAP1L4, MTCH2, CLU, REXO2, RPS18, CCT4, SFXN3, TOMM40, ACTA1, WDR1, ANXA1, REEP5, HEBP1, COX5B, SURF4, SFPQ, PRDX5, PPIA, MCAM, TOR1AIP2, GNAI3, TXN, NHERF1, PTPA, GOT2, PSMD11, FAU, SLC25A1, PSMD12, CAT, ADI1, TRNT1, TUBB, SPR, VPS35, RPL12, GPD2, GARS1, RO60, PGD, MTHFD1, RPL13A, GMPS, P4HB, SARNP, PSMB6, GPX8, AKR1B1, RPL3, MDH2, CHORDC1, PSMD8, MAPRE1, KRT10, TPM3, CBR1, TMED10, NIF3L1, RPL9, GSDME, ANXA3, CYB5R3, MIF, ARL6IP5, PTGES3, RPL24, FTH1, CAP1, RPL10, NSUN2, CCT8, VAPB, NUCLEOLIN, PTGES2, ELOB, PRDX2, RPS9, UCHL3, UBE2I, ALPI, LRRC59, USP5, HNRNPU, PSMA5, ERP44, SLC3A2, VAPA, RPS8, ATP6V1A, PAICS, HSPE1, PBK, SSBP1, SNRPD1, EIF3M, OGFR, HSP90AB1, TKFC, HMBS, RPL26, RCN1, MAT2B, ATP5F1B, GNG12, UAP1, LGALS3, BLVRB, WARS1, HSPA8, YWHAQ, PGRMC1, PCBP1, FKBP1A, RARS1, PRDX6, HNRNPA1, KRT9, RPS5, SGTA, THOP1, ERO1A, RBMX, TWF1, UBA3, DSTN, FLYWCH2, CCT3, UGGT1, PNPO, PDIA3, PRKCSH, GRN, RAC1, ARF4, PSMB1, LGALS1, RAB2A, KPNA2, SNRPN, GFUS, ACLY, PPIB, H1-10, UBA1, DEK, ADPRS, PGK1, EEF1G, TPD52L2, ETF1, RPL14, CTH, CAVIN1, PLOD2, ACTN1, PA2G4, PSMB4, TCP1, TBC1D13, FLNA, RPL27A, PON2, ALPL, RUVBL2, RCN3, UBXN1, ENO1, PPM1G, HARS1, GLO1, UBE2K, ASS1, TMX3, EIF3B, DPYSL2, COTL1, CPNE1, XRCC6, EIF3K, PPP2R2A, HSPA5, RBBP4, PSMD13, PDCD6, TYMP, UMPS, HTATIP2, ENO2, CRTAP, PDAP1, IQGAP1, SSB, HSPH1, NSFL1C, RPS28, RAB7A, PSPH, KCTD12, PPA1, MAP4, GSTO1, RPS23, AGTRAP, SERPINB1, PACSIN3, PSMA3, SLC25A3, PSME3, BZW2, YWHAE, ME1, FBXO22, LDHA, GSPT1, HIKESHI, STMN1, RTN4, RPL7, YWHAB, P4HA1, TAPBP, MANF, RPL35A, SND1, NME1-NME2, RPL17, TP53I3, DPP3, RAB14, RPN2, MUC13, FH, CAND1, HSP90B1, DBI, NT5C2, HCFC1, TSN, SLC25A24, ALPP, NASP, DDB1, HSD17B12, GLA, YWHAH, NSDHL, FKBP10, DNPH1, HYOU1, RPL13, CANX, PSMA7, ADK, LDHB, SARS1, PSMC2, ANXA7, WBP2, KRT2, H3-3B, POR, NDRG1, TXNL1, CFL1, CNDP2, SYAP1, OSGEP, PSMB3, CACYBP, ALDOC, ACAT2, NAP1L1, EIF2S3, PAK2, PDCD6IP, PFN1, EIF4G1, CDC42, HEXA, NUCB1, IL18, NUDT5, SFN, NUDC, PGLS, PSMC6, PUF60, BLMH, PODXL, NAE1, UBA5, SULT1A4, ANXA6, SRM, KARS1, HMOX2, SMS, RBBP7, SEC24C, UBA2, PSMB7, RDX, SYNCRIP, PLIN3, RAB11A, FOLR1, UBA6, MAGED2, PGAM1, RPL7A, NMT1, ALDH7A1, PFN2, CALR, PNP, DDT, RPS21, HDDC2, CLIC1, ATIC, RPS15, HSPA1B, LRPAP1, EFHD2, PSMD2, NQO1, APMAP, DYRK4, ITGB1, PLOD3, AHCY, EIF2S2, PSMD1, KPNB1, SF3B3, PPP2R1B, TPT1, PSMA6, FTO, MDH1, FUBP1, UBB, CSE1L, PDIA6, TAGLN2, SEPTIN2, CAPNS1, HPRT1, PGM1, CBX3, EIF4E, YBX1, SELENBP1, DNAJB11, PTBP1, SUMF2, ERGIC1, NPEPPS, YBX3, BIN1, VCL, RAB9A, CNPY3, ACO1, GPI, BCL2L13, CYB5B, UGDH, HMGB1, HSPA4, PRDX1, UBE2V1, SLC25A11, EGFR, NLN, YWHAZ, VDAC1, PSME2, GPX1, COMT, RPL18, TXNDC5, IPO7, KRT14, MVD, PSMC4, PSMA4, RALA, GET3, EIF2S1, GALM, PABPC1, PSMD14, CALU, FDPS, BASP1, ARPC4, QPRT, UROD, ACTR3, PAIP1, SAE1, UBQLN1, ARHGAP1, GBA1, ST13, PKM, RAB21, ACSL3, PCYOX1, ADPGK, CNP, POFUT1, HLA-C, RPL10A, RAD23B, ATP5F1A, LSS, ANP32B, CAPG, PSMD5, TMSB10, IMPDH1, GAPDH, TMED9, EIF2B1, RNPEP, PPP2CA, BSG, RPS20, EPHX1, SOD2, PSMD3, P3H1, HNRNPC, RPS17, MSN, SLC25A5, CDC37, SFXN1, PEBP1, PPP5C, SLC16A1, COX4I1, RPS14, EIF4H, PITPNA, CCT7, GNAS, PFDN5, RAB6A, S100A4, RPL28, WDR44, ITGA5, VDAC3, HNRNPD, SLC25A10, PSMC3, PSAT1, ADSS2, CSTB, STOM, NRAS, FBXO2, RPS3, GDI1, PITPNB, FSCN1, RPS15A, PSMD4, LRP1, TBCA, FAM162A, CKB, NPM1, HEXB, GSS, CD44, TPD52, PFKP, LMAN2, ILF2, LIMA1, RPS11, PLOD1, RPL34, RPL18A, ERP29, SDF4, IDE, RPS16, PLS3, RPL30, RPS19, DFFA, HDGF, AKR1A1, KRT5, ENO3, AHSA1, PCBP2, SET, CARS1, PARK7, NIBAN2, NAA50, GLG1, RPL8, ATP1B3, CCT6A, EEF2, UGP2, CTSA, TUBA1B, CAPN2, LPCAT1, RPL6, PTGR1, PDIA4, PSMB2, EIF6, PGM2, VDAC2, AGK, RPS12, HNRNPA2B1, RPS4X, RPL21, CYRIB, GDI2, USP14, GSTM1, PDXK, DHX15, ARHGDIA, ACOT7, IPO5, YWHAG, HNRNPM, FLNB, TFRC, LTA4H, CAPN1, KPNA3, TMED7-TICAM2, CRK, PARP1, RPL23, COX5A, RPL11, BTF3, RPL38, RPSA, FAF1, RANBP1, L1CAM, VAT1, NAPRT, SSR4, ARPC2, NCEH1, TNPO1, TPI1, ADA, NCLN, RPS2, ANXA2, CPS1, IPO9, TUBA1C, RPL5, PCNA, MYG1, NAA15, RAN, PPIC, EIF4A1, POLR2H, RPS25, CDK6, FOXK1, SLC2A1, TSPO, MYL6, PGP, YARS1, RAB10, G6PD, CLIC4, HSPA4L, RPL19, GNAI2, HSPD1, SCCPDH, TFG, SRPRB, CSRP1, RPL4, RPS13, ESYT1, PSMA2, SULT1A1, APRT, GART, PPAT, H1-5, SHMT2, MT-CO2, SLC7A5, RPN1, RPS3A, CAPZA1, TOMM70, ITPA, ALDOA, PSMB5, RACK1, GANAB, CTPS1, SBDS, NACA, NHERF2, LASP1, PDIA5, HUWE1, ILF3, HLA-A, STIP1, RPL22, EBP, NAXE, NRDC, HNRNPK, ALCAM, SLC25A22, ERLIN2, ANP32A, GSR, AK1, PPME1, S100A11, TALDO1, PTGS1, TXNRD1, XPNPEP1, RPL23A, RHOA, APEH, H2AC14, SLC1A5, TMED4, STK26, RNH1, COPS4, STRAP, ATP1A1, SCAMP3, SERPINH1, SERPINB6, ATL3, AK2, KRT1, DDOST, CCT2, CMPK1, EIF4B, PSMC1, HSPB1, CAPZA2, EIF5A2, TMEM43, NARS1, PCMT1, MAP2K2, MAT2A, ACY1, HMGCS1, TMX1, RPL36, H2AC6, TUBB4B, QNG1, TARS1, EPRS1, DCPS, TRAPPC3, EEF1D, EEF1A2, ARF1, DUT, PSMA1, GSTM3, CYCS, PGRMC2, P4HA2, PFAS, RPL15, RAB5C, MYDGF, SOD1, NUDT1, CNTLN, VCP, RPL27, ANXA5, MCM2, SERBP1, RPLP0, ATP1B1, KHSRP, OXSR1, G3BP1, RAB1B, VIM, ALDH9A1, TSNAX, CTTN, ADH5, RPS6, CAPZB
Column: LSA-2021-01139_TableS2.xls-HOTAIR-1-Protein_Name

Paper: PMC8321693 (part 2 of 3)
